Paper: PMC6205161
Gene lists read by software from the paper's tables and supplementary files (Rummagene). Names were converted to human gene symbols, whatever the organism studied; row order is not kept.

Column: molecules-23-02213.nxml--Human_Protein
Caption: To date, 13 CIA components have been identified (**Table 2**)  Proteins involved in CIA machineryNUBP1NUBP2NDOR1Anamorsin (CIAPIN1)GLRX3BOLA2NARFL (IOP1)CIAO1MMS19CIA2A (FAM96A)CIA2B (FAM96B)YAE1D1ORAOV1
Genes (9): BOLA2 CIAO1 GLRX3 LTO1 MMS19 NDOR1 NUBP1 NUBP2 YAE1
